Paper: PMC8044582
Source: Rummagene, which extracts columns of genes from supplementary tables. Genes are given as human symbols even where the study used another organism, and not in the table's order.

Column: fgene-12-617133.nxml--Name
Caption: with the highest degree of connectivity number were CDK1, CDC20, CCNB1, CCNB2, and MAD2L1 (**Table 3**)  Basic information of hub genesCDK1CDC20CCNB1CCNB2MAD2L1
Genes (5): CCNB1, CCNB2, CDC20, CDK1, MAD2L1

Column: Table_1.CSV--Unnamed_6
Caption: for NOA. Differential expression analysis identified 1,137 downregulated and 272 upregulated genes in GSE9210 (**Supplementary Table 1**)  Click here for additional data file
Genes (1378): ABCC11, ABHD1, ABHD17B, ABHD2, ABI3BP, ABL2, ABRA, ACOT13, ACRBP, ACRV1, ACSBG2, ACSL6, ACTL10, ACTL7A, ACTL7B, ACTL9, ACTRT1, ACTRT2, ACTRT3, ADAD1, ADAD2, ADAM18, ADAM2, ADAM20, ADAM29, ADAM30, ADAM32, ADAMTS5, ADAP2, ADCY10, ADCY3, ADGB, ADIRF, ADSS1, ADTRP, AGBL2, AGBL5, AGPAT3, AGPAT5, AGPS, AK5, AKAP14, AKAP3, AKAP4, AKIRIN1, AKR1C1, AKR1C3, AKR1E2, AKTIP, ALDH1A3, ALKBH7, ALLC, AMOTL1, AMZ2, ANGPTL1, ANGPTL4, ANKAR, ANKEF1, ANKMY1, ANKRD55, ANKRD7, ANKS1B, ANLN, ANTXR2, ANXA1, AOC3, AP2B1, AP4S1, APH1B, APOC1, APOE, APOL3, AQP5, ARAP2, AREG, ARHGEF7, ARL13A, ARL4A, ARL5B, ARL6, ARL6IP5, ARMC2, ARMC3, ART3, ART5, ASAP1, ASB17, ASGR1, ASPM, ASZ1, ATAD2, ATF2, ATL3, ATP1A2, ATP23, ATP5IF1, ATP8A2, ATP8B3, ATRIP, AURKA, AURKC, AXDND1, B2M, B3GALNT2, B3GALT4, B9D1, BAALC, BBOF1, BBS5, BCL2L14, BEND7, BHLHE41, BHMT2, BIRC5, BNC1, BOD1L2, BPIFA3, BRAP, BRDT, BRIP1, BTBD16, BTG4, BUB1, BUB3, C11orf65, C12orf60, C16orf78, C16orf95, C1QA, C1QB, C1QTNF3, C1R, C1S, C1orf105, C1orf115, C1orf87, C21orf91, C22orf23, C3orf22, C4orf17, C4orf36, C4orf46, C6orf118, C9orf43, CABYR, CALB2, CALR3, CAMK2N1, CAMK4, CAPSL, CAPZA3, CARD18, CARF, CARHSP1, CARNMT1, CARTPT, CASP4, CASP5, CATSPER2, CATSPER3, CATSPERD, CATSPERT, CBLN1, CBR3, CCDC110, CCDC112, CCDC116, CCDC126, CCDC136, CCDC144A, CCDC146, CCDC150, CCDC170, CCDC18, CCDC181, CCDC183, CCDC185, CCDC42, CCDC54, CCDC63, CCDC7, CCDC70, CCDC83, CCDC86, CCDC88A, CCER1, CCIN, CCN5, CCNA1, CCNB1, CCNB2, CCNB3, CCNH, CCNO, CCNT2, CCNY, CCNYL1, CCT2, CCT6B, CCT8L2, CD14, CD53, CDC14B, CDC20, CDC25C, CDC40, CDC42EP3, CDC45, CDCA2, CDCA5, CDCA8, CDH11, CDH18, CDK1, CDK19, CDKL2, CDKN2D, CDKN3, CDR2, CDT1, CEBPD, CEBPG, CENPF, CENPK, CENPM, CENPU, CEP170, CEP43, CEP44, CEP55, CEP70, CEP76, CETN1, CETN3, CFAP184, CFAP251, CFAP263, CFAP298, CFAP299, CFAP300, CFAP36, CFAP43, CFAP44, CFAP45, CFAP52, CFAP53, CFAP61, CFAP70, CFD, CFH, CFHR1, CFHR3, CFI, CHCT1, CHKA, CHST7, CIB4, CIBAR1, CILP, CIMAP2, CIMIP1, CIMIP4, CKS2, CLDND2, CLEC2B, CLGN, CLHC1, CLMN, CLMP, CLPB, CMTM1, CMTM2, CMYA5, CNGB3, CNN1, CNTD1, CNTN4, CNTRL, COA8, COIL, COL12A1, COL1A1, COL9A1, COL9A3, COPRS, CORT, COX7A1, COX7A2, COX7B2, COXFA4L3, CPM, CPQ, CPS1, CPSF3, CPXCR1, CREM, CRISP2, CRYAB, CSE1L, CSF1R, CSGALNACT1, CSNK2A2, CSPP1, CSRP2, CST8, CT45A1, CT47A11, CT83, CTAG1A, CTAGE15, CTNNA2, CTSB, CTSK, CX3CL1, CXADR, CXCL12, CXCL13, CYB5D1, CYB5R2, CYCS, CYP11A1, CYP17A1, CYP1B1, CYTH3, DAPL1, DAW1, DAZL, DBF4, DCAF6, DCDC2, DCN, DDI1, DDX20, DDX25, DDX39A, DDX4, DDX43, DEF6, DEPDC4, DEPDC7, DHFR2, DHRS7, DIAPH3, DIRAS3, DKKL1, DLGAP5, DLK1, DMRTB1, DMRTC2, DNAAF1, DNAAF11, DNAAF4, DNAAF8, DNAI2, DNAI3, DNAI4, DNAI7, DNAJB4, DNAJB8, DNAJC15, DNAJC18, DNAJC2, DNAJC24, DNAJC27, DNAJC28, DNAJC5B, DNAL1, DNALI1, DONSON, DOT1L, DPCD, DPT, DPY19L2, DR1, DRC1, DRC10, DRC11, DRC2, DRC3, DRC7, DRC8, DRG1, DTL, DUSP21, DUSP5, DYDC1, DYNLL2, DYNLRB2, DYNLT2, DYRK3, DZIP1, EAF1, EBF1, EBP, ECM2, ECRG4, ECSCR, EFCAB11, EFCAB3, EFCAB6, EFHB, EFHC1, EFNB1, EGR4, EID3, EIF5A2, ELAPOR1, ELL, ELL3, ELOA2, EMP2, EMX2, ENKUR, ENTHD1, ENTR1, EPB41L3, EPHA6, EPHX1, ERI1, ERICH6, ERO1B, ETNK1, ETV1, ETV2, EXO1, EXOC5, EXOSC9, EXPH5, EZH2, F10, FADS1, FAM161B, FAM186B, FAM187A, FAM187B, FAM216A, FAM217A, FAM47B, FAM76B, FAM81B, FANCA, FANCD2OS, FANK1, FBN1, FBP1, FBXL13, FBXL16, FBXL18, FBXO15, FBXO24, FBXO25, FBXO36, FBXW5, FCGR2B, FDX1, FEM1B, FGD4, FGF9, FGFR3, FHL2, FIRRM, FKBP6, FKBP9, FMOD, FMR1NB, FN1, FNDC11, FNDC8, FOXD1, FOXJ1, FRAT1, FRMD6, FRMPD1, FSCB, FSCN3, FSIP1, FTL, FTMT, FUCA2, FXR1, FYCO1, FZD2, G2E3, G3BP2, GABPB1, GABPB2, GAGE4, GALNTL5, GARIN1B, GARIN3, GARIN4, GARIN6, GASK1B, GBP3, GCC2, GCNT3, GEMIN4, GGA1, GGH, GGN, GID4, GIMAP1, GK, GK2, GKAP1, GLCCI1, GLIPR2, GLRX, GLRX2, GLT1D1, GMNN, GMPS, GNG11, GNG2, GOLGA6B, GOSR2, GPM6B, GPNMB, GPR135, GPR18, GPRASP1, GPSM2, GPX4, GRAMD1C, GRB10, GREB1, GRK4, GRK5, GSN, GSTA2, GSTA4, GSTP1, GSTT4, GTF2A2, GTF3C4, GTSF1, GTSF1L, H1-8, H2AC1, H2AC11, H2AC12, H2AC14, H2AC15, H2AC16, H2AC18, H2AC25, H2AC4, H2AC7, H2AC8, H2AJ, H2BC1, H3-3B, H3C3, H3C8, HABP4, HARBI1, HAUS8, HCFC2, HDGFL1, HEMGN, HENMT1, HEPH, HERPUD2, HEXB, HINT3, HIP1, HIVEP2, HLA-DMB, HLA-DPB1, HLA-DQB1, HLA-DRB3, HLA-DRB5, HLF, HMGB4, HMMR, HOOK1, HORMAD1, HORMAD2, HOXA7, HS3ST1, HSD11B2, HSD17B11, HSD17B3, HSD17B6, HSD3B1, HSD3B2, HSF2BP, HSFY2, HSPA14, HSPA1L, HSPA2, HSPA4L, HSPB2, HSPB7, HSPB9, HTRA1, HTRA3, HYI, HYLS1, ICA1, IFITM1, IFT22, IFT56, IFT57, IFT81, IFT88, IFTAP, IGF1, IGF2, IGF2BP3, IGFBP4, IGFBP5, IGFBP6, IGSF10, IHO1, IL13RA2, IL17RD, IL1RN, IL20RB, IL23A, IL4I1, IL5, INHA, INHBA, INHBB, INPP1, INPP5A, INSL6, IP6K1, IQCE, IQCF1, IQCF5, IQCK, IQUB, ITCH, ITM2A, ITM2B, ITPR1, IZUMO2, IZUMO4, JAG1, JHY, JMY, JPT1, KASH5, KATNA1, KATNAL1, KCNQ1, KCTD19, KDM1A, KDM4D, KHDC1, KHDRBS3, KIAA0586, KIF15, KIF18A, KIF20A, KIF2A, KIF2B, KIF2C, KIF5B, KLB, KLF11, KLHDC9, KLHL10, KLHL11, KLHL12, KLHL41, KLHL7, KLK12, KNL1, KNSTRN, KNTC1, KPNA2, KPNA3, KPNA4, KPNA5, KRABD1, KRT23, KRT72, KRTDAP, KYNU, LACTB, LACTB2, LAG3, LAMA2, LAMA4, LAMB1, LAMC3, LAMP2, LANCL1, LARP1B, LARP6, LATS2, LAYN, LCA5L, LDHAL6A, LDHAL6B, LDHC, LDLR, LECT2, LELP1, LGR6, LHX2, LIN54, LIN7C, LNX1, LPAR1, LPGAT1, LPP, LRP2BP, LRP3, LRR1, LRRC34, LRRC36, LRRC37B, LRRC39, LRRC43, LRRC46, LRRC7, LRRC71, LRRCC1, LRTOMT, LRWD1, LSM14B, LSP1, LTBP4, LUM, LYAR, LYLDT1, LYPD4, LYPLA1, LYZL2, LYZL4, LZIC, LZTFL1, MACO1, MAD2L1, MAEL, MAGEA2B, MAGEC2, MAK, MALT1, MAN1A1, MAPK1, MAPKAPK2, MAPRE3, MBD3L1, MCM4, MCMDC2, MCOLN2, MDM4, MED21, MED26, MEI1, MEIOB, MFAP3L, MFF, MFSD6L, MGARP, MGAT4C, MGP, MGST1, MIPOL1, MLC1, MLF1, MND1, MNS1, MORF4L1, MORN3, MORN5, MOV10L1, MPP7, MRGBP, MRI1, MROH2B, MROH7, MRPS15, MS4A14, MS4A4A, MS4A5, MS4A6E, MSN, MT1B, MT1E, MT1G, MT1H, MT1M, MT1X, MTCH2, MTFR1, MTFR2, MTTP, MUC1, MYCBP, MYCBPAP, MYEF2, MYH1, MYH3, MYO15A, MYO18B, MYOC, NAA38, NCAPG, NCAPH, NCBP2, NDN, NDRG2, NEDD1, NEK10, NEK2, NEK4, NELL1, NEU1, NFIA, NFXL1, NFYA, NGLY1, NKAPL, NKX6-2, NLRP7, NME5, NME8, NPPB, NR2C2, NR2F1, NR2F2, NSG1, NUDT1, NUDT21, NUF2, NUP155, NUP35, NUP58, NUP88, OAZ3, ODAD2, ODAD4, ODF1, ODF2, OGDH, OGN, OIP5, OLAH, OLIG1, OPLAH, ORC2, OSCP1, OSER1, OSR2, OVOL1, OVOL2, OXCT2, P2RX7, P3H2, P3H3, PAFAH1B1, PAGE1, PAGE5, PAOX, PAPOLA, PAPOLB, PAPSS2, PARD6A, PASD1, PBK, PBX4, PCDH17, PCK2, PCM1, PCMT1, PCYT2, PDCL2, PDE10A, PDE1A, PDE8B, PDGFRA, PDGFRB, PDHA2, PDK1, PDXK, PDYN, PDZD8, PDZD9, PERP, PEX13, PFKP, PFN4, PGAM2, PGK2, PGR, PGRMC1, PHF8, PHKG2, PHOSPHO2, PHTF1, PIAS2, PIGV, PIH1D2, PIK3R3, PIP4K2A, PIR, PIWIL1, PKDREJ, PKHD1L1, PKIB, PKMYT1, PLAAT1, PLCZ1, PLEK2, PLEKHB2, PLEKHO1, PLK2, PLK4, PLOD1, PLPP3, PLSCR2, PLTP, PMP22, PMS1, PNPLA3, POC1A, PODN, POFUT3, POFUT4, POLB, POPDC1, POTED, PPEF1, PPFIA1, PPFIA2, PPIL6, PPM1G, PPM1J, PPP1R13B, PPP1R2, PPP1R2C, PPP1R35, PPP1R36, PPP1R7, PPP2R3C, PPP3CC, PPP3R2, PPP4R2, PRB1, PRDX2, PRKAA1, PRKACG, PRKAR2A, PRKAR2B, PRKCZ, PRKD3, PRKG1, PRM2, PRM3, PROCA1, PROK1, PROSER1, PRPS1L1, PRPS2, PRSS21, PRSS37, PRSS54, PRSS55, PRSS58, PSD3, PSIP1, PSMA6, PSMA8, PSMB8, PSMC3IP, PSMG1, PSORS1C1, PTBP2, PTBP3, PTGES3L-AARSD1, PTN, PTPN21, PTPRK, PTTG1, PTTG2, PXDNL, PYROXD1, RAB11FIP5, RAB27B, RAB3IP, RACGAP1, RAD51, RAD54L, RAD9B, RADIL, RAI2, RALGPS2, RANBP17, RANBP9, RANGAP1, RARRES2, RBL2, RBMXL2, RBP1, RDM1, RECQL4, REEP5, RERE, RETREG2, RFC4, RFESD, RFPL3, RFX2, RFX3, RGS6, RHBDF2, RHOBTB3, RHOXF1, RHOXF2B, RIBC2, RILPL2, RIMBP3, RNASE11, RNF114, RNF133, RNF141, RNF151, RNF168, RNF17, RNF19B, RNF32, RNFT1, ROBO4, ROPN1, ROPN1L, RPGRIP1, RPL39L, RRP1B, RSPH1, RSPH10B, RSPH14, RSPH3, RSPH6A, RSPO3, RTF1, RTP4, RUBCNL, RUVBL2, S100A13, S100A4, S100A6, S100A8, SAC3D1, SACK1F, SAG, SAMD4A, SAV1, SAXO1, SAXO4, SC5D, SCARA5, SCARB1, SCCPDH, SCOC, SCP2D1, SDE2, SEC14L1, SELENOP, SEMA3D, SENP2, SERPING1, SESN3, SETD9, SFRP1, SFRP4, SFT2D2, SGMS2, SGO2, SH3GL3, SH3GLB1, SH3PXD2A, SHC1, SHCBP1L, SHOX2, SIAH1, SIGLECL1, SIRPD, SKA3, SKAP2, SKIL, SLC12A2, SLC16A2, SLC16A6, SLC16A9, SLC1A2, SLC22A16, SLC22A3, SLC25A19, SLC25A2, SLC25A31, SLC25A33, SLC25A41, SLC25A51, SLC2A5, SLC39A8, SLC40A1, SLC43A3, SLC4A3, SLC51B, SLC60A2, SLC66A3, SLC6A16, SLC9B1, SLCO2B1, SLCO6A1, SLITRK4, SMC1B, SMC2, SMC5, SMCHD1, SMCP, SMIM3, SMOC2, SMPD2, SNX16, SOD2, SOFU1, SORBS1, SOX30, SOX5, SPA17, SPACA1, SPACA3, SPACA4, SPACA5, SPACA7, SPACA9, SPAG11B, SPAG16, SPAG17, SPAG5, SPAG6, SPAG8, SPAG9, SPAM1, SPANXA1, SPANXC, SPANXD, SPARCL1, SPATA16, SPATA17, SPATA19, SPATA22, SPATA25, SPATA3, SPATA31H1, SPATA32, SPATA4, SPATA6, SPATA7, SPATA9, SPATS1, SPC25, SPDYE1, SPEF2, SPESP1, SPINK2, SPINT2, SPMIP2, SPMIP5, SPMIP6, SPMIP9, SPRR2F, SPZ1, SRPK1, SRPK2, SRSF12, SSPN, SSX3, ST6GALNAC2, ST6GALNAC6, STAG3, STAM2, STAT4, STAT6, STK31, STK33, STMN2, STON1-GTF2A1L, STT3B, STYX, SUN3, SURF2, SWT1, SYCP2, SYCP3, TACC3, TAF13, TAF9, TBC1D21, TBC1D9, TBL2, TBPL1, TBX1, TBX2, TCEA3, TCFL5, TCP10L, TCP11, TDP1, TDRD7, TDRP, TEKT2, TEKT3, TENT5A, TENT5C, TERF2, TESMIN, TEX101, TEX13A, TEX14, TEX2, TEX26, TEX29, TEX30, TEX35, TEX47, TEX55, TFAP2B, TFPI, TGFBI, TGFBR2, TGIF2LY, THAP2, THUMPD3, TIGD4, TIMD4, TIMP3, TIPIN, TKTL1, TKTL2, TLE3, TLE4, TMCO5A, TMEM116, TMEM190, TMEM202, TMEM37, TMF1, TMIGD3, TMT1A, TNC, TNFAIP6, TNFRSF14, TNFRSF21, TNKS, TNP1, TNP2, TOP2A, TOPBP1, TPD52L1, TPGS2, TPP2, TPPP2, TPTE, TRAPPC6B, TRIM13, TRIM17, TRIM2, TRIM22, TRIM23, TRIM36, TRIM42, TRIM56, TRPM8, TSACC, TSBP1, TSGA10, TSHZ1, TSHZ2, TSKS, TSN, TSNAXIP1, TSPAN5, TSPY2, TSSK1B, TSSK2, TSSK3, TSSK6, TTBK2, TTC12, TTC16, TTC21A, TTC23L, TTC29, TTC39A, TTC39B, TTC7A, TTK, TTLL2, TUBA3D, TUBA4A, TUBB4A, TUBB4B, TXN, TXNDC2, TXNIP, TYMS, TYSND1, UBE2J1, UBE2U, UBL3, UBQLN2, UBQLN3, UBQLNL, UBR7, UBXN10, UHRF1, UNC45B, USP25, USP29, USP32, USP44, USP6NL, USP7, UTRN, VCF1, VCX2, VCX3A, VCX3B, VCY, VEGFB, VGLL3, VIT, VPS4B, VSX1, WDR1, WDR48, WDR5, WDR53, WDR62, WDR87, WEE1, WFDC11, XAGE3, XAGE5, XIRP2, XPO7, YBX1, YBX2, YEATS4, YPEL1, ZBBX, ZC2HC1C, ZC3H11D, ZCCHC24, ZCWPW1, ZDHHC20, ZFAND4, ZFP36L2, ZFY, ZMYND10, ZMYND12, ZNF165, ZNF264, ZNF385D, ZNF473, ZNF507, ZNF516, ZNF546, ZNF570, ZNF596, ZNF608, ZNF610, ZNF683, ZNF821, ZNHIT2, ZPBP, ZPBP2, ZSCAN29, ZSCAN5A, ZWILCH
